Source: Rummagene, which extracts columns of genes from supplementary tables. Genes are given as human symbols even where the study used another organism, and not in the table's order.

Genes (872): ABCC3, ABCD2, ACOXL, ACP5, ACSL5, ADA, ADAM22, ADAMDEC1, ADAMTS14, ADAMTS9, ADAMTSL3, ADCY7, ADGRE2, ADGRE3, ADGRG6, ADGRV1, ADM, ADRB1, AGR2, AGR3, AIF1, AKR1C3, ALCAM, ALDH1L1, ALDH4A1, ANKFN1, ANLN, ANO4, ANXA9, AP1M2, APLNR, APOLD1, AQP3, AQP9, AR, AREG, ARFGEF3, ARHGAP30, ARHGAP9, ARL14, ASCL2, ASGR1, ASPM, ATF7IP2, ATP1A4, ATP2A3, ATP8B1, AXDND1, AZGP1, BAMBI, BCAS1, BCAT2, BCL2A1, BDKRB1, BHMT, BIRC3, BIRC5, BMAL2, BMP3, BMP5, BTBD16, BTK, BTNL3, BUB1B, C19orf33, C1orf116, C1orf162, C1orf210, C2, C2CD4A, C3orf52, C5AR1, C6orf132, C9orf152, CA12, CACNA1D, CAPN13, CAPN8, CAPS, CBLC, CBLN2, CCDC169, CCL13, CCL17, CCL18, CCL19, CCL2, CCL21, CCL23, CCL7, CCL8, CCN1, CCNA2, CCNO, CCR1, CCR2, CCR3, CCR7, CD14, CD163, CD177, CD180, CD19, CD1B, CD22, CD27, CD274, CD28, CD300A, CD300LF, CD37, CD38, CD5, CD52, CD53, CD69, CD72, CD79A, CD80, CD83, CDA, CDC45, CDC50B, CDCA8, CDH1, CDK1, CDKN3, CDS1, CDT1, CEACAM5, CEACAM6, CEBPE, CENPF, CENPM, CENPW, CEP55, CETP, CFB, CFP, CGN, CHI3L1, CHI3L2, CHMP4C, CHP2, CHRDL2, CHST9, CKAP2L, CLC, CLCA4, CLDN1, CLDN3, CLDN4, CLEC4A, CLEC4G, CLEC7A, CLMB, CMTM2, CMYA5, CNGA1, CNTN1, CNTN3, CNTNAP5, COL24A1, COL4A6, COL6A5, COMP, CORIN, CORO1A, COTL1, CPA6, CPXM1, CR1, CR2, CRISP3, CRLF1, CROT, CRTAC1, CSF2RB, CSF3R, CST7, CTLA4, CWH43, CXADR, CXCL1, CXCL11, CXCL13, CXCL2, CXCL3, CXCL5, CXCL6, CYB5A, CYBB, CYP2J2, CYP3A5, CYP4B1, CYP4F11, CYP4F12, CYP4F22, CYP4F8, CYTIP, DAPL1, DCDC2, DEGS2, DEPDC1B, DHRS2, DHRS9, DKK1, DLGAP5, DNASE1L3, DOCK2, DOK3, DOK6, DPEP1, DPP10, DPT, DSG2, DTL, DTX1, DUOX1, DUOXA1, DUSP5, EAF2, EBF2, EDAR, EDARADD, EGR2, EGR3, EHF, ELF3, ELF5, ELMO3, EMP1, EMX2, ENPP5, ENTPD3, ENTPD5, ENTREP2, EPB41L4B, EPCAM, EPN3, ERBB2, ERBB3, EREG, ERFE, ERN2, ERP27, ESRP1, EVI2A, EVI2B, EVPL, EZH2, F13A1, F2RL1, F2RL2, FABP4, FABP5, FABP6, FAM110C, FAM167B, FAM174B, FAM181B, FAM20A, FAM3B, FAP, FAT2, FAT3, FBP1, FCAMR, FCER1G, FCGR2A, FCGR2B, FCGR2C, FCMR, FCN1, FCN3, FCRL3, FCRL4, FCRL5, FCRLA, FERMT1, FERMT3, FFAR2, FGF9, FGFR3, FIBIN, FKBP11, FOLR3, FOXA1, FOXM1, FOXQ1, FPR1, FPR3, FREM2, FRMPD4, FSIP2, FSTL4, FUT9, FXYD3, FZD5, GAPT, GATA2, GATA3, GATA5, GBP5, GDA, GFI1, GFRA1, GGT6, GJB5, GJB6, GLT1D1, GNGT2, GNLY, GOLT1A, GPR143, GPR15LG, GPR171, GPR18, GPR183, GPR19, GPR65, GPR84, GPRIN3, GPX2, GRAP, GREM1, GRHL1, GRHL2, GRHL3, GRTP1, GSTO2, GTSF1, GZMB, H1-2, HAPLN3, HAS3, HBEGF, HCK, HGF, HHIP, HJURP, HK3, HLA-DOB, HLF, HMGCS2, HMMR, HMOX1, HNF1B, HOXA11, HOXA13, HOXA3, HOXA5, HOXB13, HOXB5, HOXD1, HOXD11, HOXD13, HP, HPSE, HS3ST5, HS3ST6, HSD11B1, HSD17B6, HSH2D, HSPA6, ICAM3, ICOS, IDH1, IDO1, IER3, IFI27, IGFBP2, IGFLR1, IL10, IL10RA, IL11, IL13RA2, IL18R1, IL1B, IL1R2, IL20RA, IL21R, IL24, IL26, IL2RA, IL2RB, IL2RG, IL3RA, IL4I1, IL5RA, IL6, ILDR1, INAVA, INHBA, IRF6, IRF8, ISG20, ISL1, ITGAX, ITGB2, ITK, IVL, JAK3, KCNA3, KCNG1, KCNJ15, KCNJ2, KCNK12, KIF11, KIF14, KIF18A, KIF20A, KIF23, KIF5C, KIFC1, KLF5, KLHDC7A, KLHDC7B, KLHL6, KLRB1, KMO, KRT13, KRT18, KRT19, KRT20, KRT6A, KRT7, KRT8, KRTCAP3, KSR2, LAD1, LAMB3, LAMP3, LAX1, LCK, LCN15, LCN2, LCP1, LEAP2, LGALS12, LGALS2, LGALS4, LILRA3, LILRA4, LILRA6, LILRB1, LILRB2, LILRB3, LILRB4, LINGO2, LIPG, LIPH, LMNB1, LNX1, LOXL2, LPAR3, LRATD1, LRP8, LRRC18, LRRC25, LRRC3B, LST1, LTB, LTF, LUZP2, LY9, LY96, LYPD6, LYPD6B, MAB21L3, MACROD2, MAL2, MAOA, MAP4K1, MAP7, MARVELD2, MAS1, MCOLN2, MCTP1, MECOM, MELK, MGAM, MGST1, MIA2, MKI67, MLPH, MMP1, MMP10, MMP12, MMP25, MMP3, MMP9, MND1, MNDA, MORC1, MPEG1, MPPED2, MS4A1, MSX2, MT1G, MTHFD2, MTUS2, MUC15, MUC20, MYO1G, MYO5B, MZB1, NALCN, NCAPG, NCF1, NCF2, NCKAP1L, NCR3, NDC80, NDNF, NECTIN4, NEDD4L, NHSL3, NINJ2, NIPAL4, NLRC4, NLRP12, NLRP7, NNAT, NOD2, NOG, NPHS2, NR1H4, NR4A3, NRG2, NRG4, NSUN7, NUF2, NUP210, NUSAP1, OCLN, OIP5, OLIG1, OR51E1, OSR1, OVGP1, OVOL1, OVOL2, P2RX5, P2RY10, P2RY2, P2RY6, P2RY8, P4HA3, PACRG, PADI3, PAK6, PALM3, PAPLN, PAQR4, PAQR5, PARVG, PAX5, PBK, PCDH17, PCLAF, PCP4L1, PCSK1, PDCD1LG2, PDE10A, PDE4B, PDGFD, PDK1, PEG10, PERP, PGR, PHLDA1, PI15, PIK3AP1, PIK3CD, PIM2, PIR, PKHD1L1, PKP2, PKP3, PLA1A, PLA2G2A, PLA2G2D, PLA2G7, PLAC8, PLAUR, PLCD3, PLCE1, PLEK, PLEK2, PLEKHA6, PLEKHH1, PLIN4, PLPP2, PLPPR4, PLPPR5, PLS1, PLXNB1, PLXNC1, PM20D1, PNOC, POF1B, POU2F3, POU6F2, PPARG, PPBP, PPFIBP2, PPL, PPM1H, PPP1R13L, PPP1R1B, PPP1R9A, PRC1, PRDM6, PROK1, PROK2, PROM1, PROM2, PRR15, PRRG4, PSCA, PTCH1, PTGR1, PTP4A3, PTPN3, PTPRC, PTPRCAP, PTPRF, PTPRR, PTPRZ1, PWWP3B, RAB15, RAB17, RAB25, RAB39B, RADX, RAPGEFL1, RASGRP1, RASL11B, RASSF6, RBM24, RBP4, RBP5, REEP6, RELT, RGL3, RGL4, RGS17, RHBDL2, RHOH, RHOV, RIMS2, RIPK4, RIPOR2, RIPOR3, RNASE2, RNASE3, RNF128, RNF43, RPRM, RRM2, RTKN2, RTN1, RUBCNL, S100A12, S100A8, S100A9, S100B, S100P, SACK1B, SACK1D, SACK1F, SACK1H, SAMD12, SAMD13, SAMSN1, SCCPDH, SCG5, SCGB2A1, SCIN, SCNN1A, SCUBE2, SDR42E1, SELE, SELL, SELP, SELPLG, SEMA3E, SERINC2, SERPINA1, SERPINA5, SERPINB2, SERPINB3, SERPINB5, SERPINB9, SERPINE1, SGIP1, SGK2, SH2D1A, SH2D4A, SH3GL2, SH3YL1, SHC4, SHCBP1, SHH, SHISA3, SHISA6, SHROOM1, SIGLEC10, SIGLEC7, SIGLEC9, SIRPB2, SIRPG, SIT1, SIX1, SIX2, SLA, SLAMF1, SLAMF6, SLAMF7, SLAMF8, SLC14A1, SLC16A10, SLC16A5, SLC16A6, SLC27A6, SLC2A3, SLC41A2, SLC44A3, SLC46A2, SLC5A7, SLC7A11, SLC7A7, SLITRK6, SMTNL2, SNAP25, SNCG, SNX10, SNX20, SNX31, SOCS3, SORL1, SOSTDC1, SP5, SP6, SPC24, SPC25, SPI1, SPINK1, SPIRE2, SPOCK3, SRD5A2, SRGAP3, SRGN, SRPX, SSH3, SSTR1, ST3GAL5, ST6GAL1, STAP1, STEAP4, SULF2, SULT2A1, SYT1, SYT17, SYT8, TACC3, TACR3, TACSTD2, TAFA2, TAGAP, TASL, TBC1D10C, TBX3, TCEAL2, TCL1A, TCN1, TDO2, TENT5C, TESC, TFCP2L1, TFEC, TFF1, TFPI2, THBS1, THSD4, TIFAB, TIGIT, TIMD4, TK1, TLR10, TLR8, TMC4, TMC7, TMEM121B, TMEM132A, TMEM132C, TMEM156, TMEM40, TMEM45B, TMEM97, TMPRSS11E, TMPRSS2, TMPRSS4, TNF, TNFAIP3, TNFAIP6, TNFRSF11B, TNFRSF12A, TNFRSF13C, TNFRSF1B, TNFRSF4, TNFRSF9, TNFSF13B, TNNC1, TNNI2, TNNT3, TNS4, TOP2A, TP63, TPX2, TRAF3IP3, TRAT1, TREM1, TRIB1, TRIM29, TRNP1, TSPAN1, TSPAN12, TSPAN6, TSPAN8, TTK, TUBB2B, UBE2C, UGT1A6, UHRF1, UPK1A, UPK1B, UPK2, UPK3A, USP31, UST, VAV3, VCAN, VGLL1, VIPR1, VMO1, VNN1, VNN2, VPREB3, VSIG1, VSIG2, VSTM1, VSTM2A, VTCN1, WFDC10B, WIF1, WNT11, WNT2, ZAP70, ZBED2, ZBP1, ZBTB7C, ZC3H12D, ZDHHC2, ZG16B, ZNF214, ZNF334, ZNF552, ZNF711, ZNF750, ZSCAN4
Column: pone.0320249.s002.xlsx-Sheet1-Gene

Genes (227): ACP5, ACSL5, ADA, ADCY7, ADGRE2, ADGRG6, ADRB1, AKR1C3, ALCAM, ALDH1L1, ALDH4A1, ANKRD50, ANO4, AR, ARFGEF3, ASCL2, ATF7IP2, ATP8B1, ATP9A, AZGP1, BAMBI, BCAT2, BCL2A1, BLCAP, BLM, BMP3, BTBD16, BTK, C19orf33, C1orf162, CAB39L, CACNA1D, CAPN5, CCL18, CD274, CD80, CD9, CDC50B, CDKN3, CENPM, CHI3L1, CHP2, CHRDL2, CHST9, CLEC7A, CNTN3, COTL1, CPA6, CR1, CROT, CRYZ, CSF2RB, CXADR, CXCL1, CYB5A, CYB5R1, CYP4F8, DDAH1, DNAJB9, DNASE1L3, DOCK11, DSG2, ELF5, ENTPD3, ENTPD5, EPB41L1, ERBB2, ERMP1, FABP6, FAM110C, FAM169A, FAM174B, FAM3B, FBP1, FCN3, FGFR3, FOXA1, FOXQ1, FREM2, FSTL4, FZD5, GATA3, GOLT1A, GRHL2, GZMB, HACD3, HMGCS2, HMOX1, HOXA13, HOXA5, HOXD1, HS3ST5, HS3ST6, ICOS, ID1, IGFBP2, IL1R2, IL20RA, IL2RA, ISG20, ISL1, KCNJ15, KCNJ2, KLF5, KMO, KRT18, KRTCAP3, LAMP3, LILRA6, LMNB1, LNX1, LRP5, LRP8, LYN, MAOA, MARVELD2, MCCC1, MECOM, MGST1, MIPOL1, MMP12, MMP28, MPPED2, MSX2, MT2A, MTUS2, MX2, NAMPT, NCF2, NEDD4L, NHSL3, NIPAL4, NPTXR, NR2F6, NRG2, OCLN, OGFRL1, PADI3, PAK6, PAPLN, PAQR8, PARD3, PCBD1, PCP4L1, PDCD1LG2, PDK1, PEG10, PHOSPHO2, PIK3AP1, PIK3CD, PKHD1L1, PKP2, PLA2G7, PLAG1, PLBD1, PLCD3, PLEKHH1, PLIN4, PLPP2, PLS1, PNP, POU2F2, PPARG, PPFIBP2, PPP1R16B, PPP1R9A, PRDX4, PROM1, PTPRF, RAPGEFL1, RASGRP1, RBP4, REEP6, RELT, RXRA, SAMD12, SAMSN1, SCNN1A, SCUBE2, SDC4, SERPINA1, SGPL1, SH2D4A, SIX2, SLC14A1, SLC22A5, SLC44A3, SLC5A7, SLCO5A1, SLITRK6, SNAP25, SNX10, SNX31, SORL1, SP6, SPAG16, SPHK1, SPINT2, STAP1, STX11, SULF2, SYT17, SYT8, TACSTD2, TAFA2, TANC2, TBX3, TBXAS1, TDO2, TMC4, TMEM97, TNFSF8, TNNC1, TP63, TSPAN6, UGT1A6, UNC5B, UPK1A, UPK3A, USP31, UST, VAV3, VSIG2, WIF1, ZDHHC2, ZNF320, ZNF486
Column: pone.0320249.s003.xlsx-Sheet1-ABCC3

Genes (68): ADGRE2, ALDH4A1, ASCL2, BCL2A1, BLM, C19orf33, C5AR1, CCR3, CECR2, CHI3L1, CHRDL2, CLEC4E, COTL1, CROT, CXADR, CXCL1, CXCL5, CYB5R1, DLG2, ELF5, ERBB2, FAM3B, FOXQ1, HOXA13, HOXA5, HP, HS3ST6, IL13RA2, IL1B, IL20RA, IL2RA, KMO, LRP11, MAOA, MEOX1, MIPOL1, MMP12, MMP3, MPPED2, MT2A, NAMPT, NHSL3, NIPAL4, NRG2, PAPLN, PARD3, PCDH17, PCP4L1, PCSK1, PNP, PTPRF, RNASE2, SAMSN1, SCG5, SELP, SEMA3E, SNAP25, SP6, STX11, TBX3, TDO2, TFPI2, THSD4, TMEM97, TNFRSF11B, TP63, TREM1, UPK1A
Column: pone.0320249.s004.xlsx-Sheet1-ALDH1L1

Genes (145): ADGRG6, AIF1, AKR1C3, AP1S2, AQP3, ARHGAP30, ARHGAP32, ARHGAP9, AZGP1, BLCAP, BTK, C19orf33, C1orf162, C5AR1, CCL18, CCR2, CD274, CD300LF, CD9, CDC50B, CFP, CHMP4C, CHRDL2, CLDN5, CLEC4A, COTL1, CR1, CROT, CXADR, CYP4F22, CYP4F8, CYTH4, DNAJB9, DNASE1L3, DOCK11, DOCK2, DOK3, EDARADD, ELF5, EPB41L1, ERMP1, EVPL, F2RL1, FAM110C, FAM167B, FAM20A, FAT2, FCGR2A, FCGR2B, FCGR2C, FCRL3, FGFR3, FGR, FZD5, GPR19, GRHL2, GZMB, HAS3, HCK, HS3ST6, ICAM3, ICOS, IGSF3, IL20RA, IL2RA, IL3RA, IL5RA, ISG20, ISL1, ITGAM, ITGAX, JAK3, JAML, KLF5, KRTCAP3, LILRB2, LILRB3, LNX1, LPAR3, LRP11, LST1, LYN, MAP7, MARVELD2, MEOX1, MMP9, MNDA, MYO1F, MYO1G, MYO5B, NCF1, NCF4, NHSL3, NIPAL4, NLRC4, NLRP7, NR2F6, OCLN, P2RY6, PAK6, PARD3, PARVG, PCP4L1, PIK3AP1, PIK3CD, PKHD1L1, PKP2, PLA2G7, PLBD1, PLCG2, PLEK, PLEKHH1, PPP1R16B, PTP4A3, PTPRF, RAPGEFL1, RBP5, RGS18, RNASE2, S100B, SAMD12, SAMSN1, SCNN1A, SELL, SELP, SERPINA1, SH2D4A, SIGLEC10, SLC24A4, SLC41A2, SLC44A3, SLCO5A1, SNX10, SPINT2, STAC3, TACSTD2, TDO2, TFEC, TLR2, TLR8, TNFRSF1B, TP63, VAV3, XK, ZBTB7C
Column: pone.0320249.s005.xlsx-Sheet1-ADAMDEC1

Paper: PMC12119006
